Paper: PMC3637678
Source: Rummagene, which extracts columns of genes from supplementary tables. Genes are given as human symbols even where the study used another organism, and not in the table's order.

Column: CG-14-137.pdf-0-Unnamed_0; CG-14-137.nxml--Gene
Caption: **1**  Significant Associations of the SNPs Within Candidate Genes with their Growth Traits (P<0.01)GHRLINSGHIGF1RGHRPIT1ATGLIGFBP2RB1HMGA2
Genes (8): IGF1R, HMGA2, IGFBP2, INS, GHRL, RB1, PNPLA2, GHR
